Gene lists read by software from the paper's tables and supplementary files (Rummagene). Names were converted to human gene symbols, whatever the organism studied; row order is not kept.

Genes (995): PBXIP1, VIL1, HSP90AB1, USP16, AP1S2, MCEMP1, MCUR1, ATP6AP1, SEC23A, TBC1D13, CALU, PNKD, THBS1, RPL10A, CDC42BPA, RPL7, EGFL7, LYRM1, MEIS1, MAST4, RTN2, SRPRA, IFRD1, COX6B1, DRC8, YWHAZ, CWF19L2, SELENOH, CLEC2D, SP140, FERMT3, GET3, ADIPOR1, ITGA4, CELF2, MAP3K8, STARD3NL, TMCO1, RBM6, SERPINB1, COPA, LGALS12, TSPAN9, EEF1B2, HLA-DRA, HNRNPU, BST2, CTSW, POLR2G, TPM2, RNPC3, RPS8, PTPN18, CAVIN2, TENT5C, AOPEP, TXNIP, IL32, COXFA4, RPL37, PRMT2, ILF3, TANGO2, SH3BGRL, DBNL, MAP4K2, CTSA, STK40, HSP90B1, ATP11A, RPS28, CD53, ATP6AP2, MOB2, TRAPPC9, PDLIM1, ARL15, RAB10, UBE2C, LCK, CAP1, RAB32, TRAT1, TXK, VPS28, CMTM5, RACK1, GATA1, CD84, IPO11, SMARCAD1, NFE2, U2SURP, PTP4A2, TGFB1I1, TMEM40, LYPLA1, FCER1G, CYB5D2, IL7R, MFN2, SRSF11, ATP2B1, STAU2, SLC50A1, LRP10, LAMTOR1, TMEM167A, ARMCX3, DYNC1H1, TTC7B, AKIRIN2, RAB11A, FSTL1, CENPT, IFI27L2, UBE3B, PRDX6, TMEM230, ITM2B, KATNB1, TALDO1, ELK3, FMO5, TOLLIP, RPS11, SIAE, CD99, TRIM58, SLC10A3, ATG16L2, NRBP1, LGMN, GPR137, STON2, RPS26, TPM4, MAPRE1, UBE2B, PYGL, EIF3G, TNFSF13B, PYHIN1, FRMD3, RPS12, SOD2, NAE1, ECM1, TCTA, TLN1, NRDC, EPS15L1, RPL18A, BCL2L1, CAMTA1, MPHOSPH8, YPEL5, STIM1, ASAH1, NDUFA12, FAXDC2, CD82, TAGAP, EML4, BRD7, ANKRD17, LGALSL, RAB5B, ALDOA, EIF1, HLA-DMA, CDS2, RPL38, ZNF346, EHD3, NUSAP1, PRKAR2B, HYAL3, RAB6B, CCNDBP1, CTNS, PROS1, RPS13, CALCOCO1, LUC7L3, UBE2J1, ANO2, MYL12B, CREG1, ACER2, CLU, RAB37, SMOX, OSBP2, MAN1A2, AIG1, LDLRAP1, ARPC2, CFL1, SLC6A6, HNRNPM, AMN1, EIF4G3, TBXAS1, KCNMB1, CAPZB, NDUFS4, CARD19, NDUFB4, RPL18, RPS7, SYNE2, AKIP1, UQCRB, VAMP3, MICAL1, MYL9, CAPZA2, ATR, PPBP, CORO1A, UFD1, SERINC3, HACD4, CD36, RPL19, SYNCRIP, ATP5MC2, FNBP4, CYB5R3, CPED1, DSTN, FTH1, EIF3A, MRPS5, PCYT1B, PLEKHB2, WDR26, SECISBP2, STRAP, RPS29, NOP53, CAPN1, POLR2E, TPT1, PFKM, NCOR1, ZCCHC17, SLC38A12, FBL, PLCB2, UIMC1, BSG, CDKL1, MAPRE2, NNT, RPS24, MKRN1, MITF, NT5C3A, TBPL1, ARID3B, RPL23A, SELP, EEF1A1, ACTN1, STMP1, ZRANB2, SIPA1, NDUFA6, SRRM1, MMRN1, RPS27, CHD1L, HMOX2, MICU1, TPST2, PDLIM5, SLC37A1, CCNG1, GPR108, MTHFD2L, BIN1, CRYM, AGPAT1, DEDD, DHCR7, GPX1, BECN1, UGP2, ASH1L, NCOA4, CD48, VEPH1, SIRT2, ANKRD36B, RAB11B, ABHD5, GP6, ATP6V1A, TMEM140, PEAR1, FLII, NDUFAF3, VAMP4, UNC45A, CCL5, FTL, DYNLL1, MAOB, NAP1L1, PCMT1, DMTN, RPL5, ACAP1, UBB, EIF1B, GABARAPL2, GPX4, SKP1, RNMT, RPL4, CCNL2, M1AP, SGMS1, C1orf198, DAB2, CD3E, FMC1-LUC7L2, SLC38A1, PGD, SRP14, ACTB, PPIB, CLIC4, PRPF40A, NTAN1, CORO1C, CHD6, GDI1, GPI, SRSF6, MIA3, CALM1, GDE1, TBCA, ARHGDIB, CPNE5, PIM2, NBPF10, ALOX12, ANO6, RPL13, PPP1R18, CENPC, PDCD10, NCOR2, SPDYC, SUMO3, BSDC1, RFC1, CSRP1, SSB, DCAKD, FABP4, CCNL1, TMEM185A, FCGR2A, MTMR2, PRKD2, CAPN2, YWHAH, COX7C, CDKN1A, RAB31, BOD1L1, RSRP1, DDX17, RPS21, PCNP, CLEC1B, VPS13C, BDP1, ANKRD36, ARHGAP18, DYNLRB1, MPL, EGF, UBL4A, PIBF1, PRKAR1B, EIF5, CYTH1, C6orf62, RAB8A, CD3G, LSM1, NOL8, CAPN11, ZYX, SWI5, RAP1B, MS4A1, KLF6, OST4, YIF1B, MFSD2B, SNX3, BRCC3, TIMP1, DYNLT3, PTPN12, RPS20, BCAP31, TMEM258, SSR2, LTBP1, SEC14L1, RUFY1, PRSS50, RNF213, HDGF, STAT3, XPNPEP1, HTATIP2, SZRD1, MKNK1, NDUFAB1, NUCB1, UQCRH, IKBKG, ADAM9, RBM5, PTTG1IP, AGO2, MPP1, HK1, DGKA, RPL23, MADD, RNF115, PTGS1, RAC1, SCAPER, RNF11, RGS10, SDHA, CCDC186, CALM3, TMBIM1, FKBP1A, SPOCD1, PRKDC, TCEAL9, ANKRD44, IFI27, SYNE1, SLA2, TRIM28, METTL22, ATP6V0A1, NDUFA1, GSTM3, P2RX1, PFN1, ATP5MK, FBXO7, TUBA4A, MRPS21, KLHDC8B, UBAP1, SRSF5, SELENOW, SRSF2, EEF1D, YLPM1, GPSM3, GZMA, EIF5B, FNBP1, MOB1B, RPL22, BEX3, FUNDC2, SAT1, USP39, SNAP23, PKHD1L1, NCKIPSD, DENND2D, ZNF438, CDK5RAP3, KIAA0513, CD59, MFAP3L, SSR4, HVCN1, OSTF1, NACA, HNRNPA1, STX8, GLA, CERS2, NAPG, RBL2, H2BC12, MYL6, RPL6, RPL14, FHL1, TMEM219, ACOT7, VPS39, KLRF1, LXN, ELOVL7, ITSN2, ICAM2, PKIG, ARHGEF1, MYH9, PARVB, GFM1, CYB5R1, LIMS1, MAPK1IP1L, HPS1, RPL37A, RSL1D1, CMPK1, TRAPPC1, RHEB, RPSA, ATP6V1G1, APRT, RPS18, TXN, ACP1, MDM4, STXBP2, IFITM2, LRP12, FXYD5, CCDC12, YWHAQ, EMG1, CALM2, CFLAR, ATOX1, RHAG, EFHC2, HIPK2, AP1M2, RPS27A, TUBB, DEFA3, ATP2C1, RIOK3, TUBA1B, YIPF3, SNRPF, ATM, TMEM164, TADA3, TSC22D1, CASP4, RHOC, WASF1, PKM, TPM3, MTFR1L, CTTN, TOMM20, EIF2AK1, DDX46, PARD3, PTCRA, SKAP2, DAP, PHKB, EIF3L, SLC35D2, AP1B1, GK, MARCHF2, GNB5, ITFG1, PLA2G12A, SCOC, TUBB4B, PPP4R3A, CD79A, ENO1, PGK1, ARPC5, CTNNA1, ST6GAL1, PCSK6, NGDN, CHD8, PRKACB, UBE2D3, ANXA7, PGRMC1, ABCC4, NQO2, NPM1, PRPF38B, OGT, UBAC2, TRAM1, CRYL1, PPM1A, SH3GLB1, LCN2, PRDX5, RPS3, DNAJC19, C12orf76, HBE1, ATP6V1E1, MEA1, RAB4A, RPL34, TOMM7, TMBIM6, MSN, ATP5F1E, HCFC1R1, GRAP2, HIGD1A, RPL12, RNF6, TMEM50A, CPQ, CSDE1, PARK7, ASB8, IDS, HLA-DRB1, NID1, SPINT2, DUSP3, ANKRD36C, BEND2, RPL31, ACRBP, PCSK7, SFXN3, RPL36, CAPZA1, COTL1, NOSIP, DNAJC13, IL10RA, PHTF2, ARF5, TUBB1, ABTB1, MTRF1L, ITGB1, MFSD1, SERF2, NLRP1, AMFR, MYL12A, AQP10, STOM, TTN, ACTG1, MSRB3, PRKCB, GOLGA4, SRPK2, GTF3C6, BBLN, RHOA, ARL2, NDUFA5, OXNAD1, VDAC3, ARG2, RNASET2, RPS9, MPIG6B, CDK5RAP2, NDRG3, COMMD6, SH3TC2, TTC3, RPL27, TIA1, C12orf75, NDUFB2, RPS4X, MGLL, H3-3A, TSPAN13, HIBCH, FHL2, PNN, GNLY, SH3BGRL3, XK, MBOAT2, MINDY1, PSTPIP2, GMPR, KCTD20, HBQ1, LAPTM4B, RPL8, SLC44A2, TPM1, TRAF3IP3, UBXN1, LEPROTL1, ARID4B, TRIM13, TPP1, TEX9, STX4, G6PD, PSAP, SH3BGRL2, RPL21, ENTPD5, STX7, HINT1, GP9, RDH11, BBOF1, LYPLAL1, ARRB1, RPL32, NKG7, BLOC1S6, PDLIM7, SCN1B, NIPBL, CEP44, TTLL7, ATF4, MORF4L1, WBP2, GSN, SCP2, RPLP1, CD226, RPS16, VPS13B, RPLP0, OCIAD2, ISCA1, FLNA, RABEP1, RPS25, RPL9, ARAP2, TREML1, LGALS3BP, GFI1B, TNRC6B, TAGLN2, LIPA, ZNF185, ABHD4, PRKAR1A, TCERG1, PYGB, CETN2, EIF3H, DAP3, RPLP2, TSPAN2, RIT1, HLA-DMB, ABLIM3, GIMAP7, CETP, MAGED2, RPS15A, ARB2A, UBE2L3, ADD3, ARMC8, UBL5, WIPI1, MBNL1, APBB1IP, VAMP7, KMT2A, SLC40A1, MAN2A2, NOP58, PA2G4, CAND1, PAIP2, NT5M, EIF3K, HSPB1, CD74, ACYP2, PHF3, ARF1, LGALS8, L3MBTL1, HSD17B12, RNH1, MOB1A, SYNJ2, SMAD2, MRPL37, ZNF367, HPSE, ISCU, ANK1, PFDN5, DCTN2, CALD1, GCC2, RBM25, OTUD5, PTPRA, GTF2A2, PTPA, ARHGAP15, PRTFDC1, ARPC1B, RPL13A, DERA, EIF3F, COPS3, CD63, PRUNE1, ABCC3, DAZAP2, RPS15, BIRC3, SP110, YTHDC1, MCUB, WIPF1, F2R, CD2, CRBN, ARF4, HNRNPDL, PLXDC2, RNF24, MTPN, TGOLN2, CMC2, VAPA, BNIP3L, RPS3A, HNRNPA3, RPS14, BRIX1, SHOC2, LY6G6F, ACIN1, CGRRF1, JMJD1C, GNAS, KHDRBS1, RPL3, ATP6V0E1, CD79B, TPR, VAPB, RPL24, DDX18, CAV2, SRSF7, LOXL3, IFITM3, H2BC11, RPL28, NUCLEOLIN, CD3D, PSTPIP1, DOK2, LEF1, FYB1, R3HDM4, UBA7, RPL35, RTN3, BRK1, SNCA, PTPRC, RPL11, NPEPPS, RPL7A, INF2, RRAS, CGGBP1, VCL, ORAI2, SSBP1, RPS5, LSMEM1, OAZ1, SYTL4, UXS1, GSTO1, GNG11, RPS2, FAM32A, ZNF778, TSC22D3, TXNL1, SQSTM1, DNAJB6, SDCBP, PCTP, GSTM4, UBC, NDUFS5, ZER1, MAP1LC3B, NAPA, GLUL, RPL10, JAM3, ITGA2B, CHD1, ZDHHC4, CD151, SPX, CEP20, APP, BIN2, TPI1, SVIP, KLRB1, ATP5MJ, MTURN, MFNG, ITM2A, SRGN, ETFA, H2AC6, PNISR, SPARC, WDR1, EIF4G2, CARD16, SMS, LAPTM4A, DHX36, MYLK, FAU, SKAP1, VPS26C, CDC42SE2, VIM, AP2M1, CFAP161, CLK1, TXNL4B, RPS6, AP2B1, NUTF2, MMP1, ECE1, RPS19, CLIC1, MAP1A, NUDT21, PF4, VPS8, YWHAE, PLIN3, RASA3, ZFAND6, NPL, FAH, GAPDH, SNRPD2, NME4, HBD, G3BP2, KIFAP3, DNAJC10, IL2RG, F13A1, ESAM, HMGB1, TFPI, SON, RPL27A, CUX1, HLA-E
Column: mmc5.xlsx-Table_S4-Unnamed_6
Caption: ANOVA testing for differences (as implemented in the R-package edgeR), yielding classifier-specific gene lists (**Table S4**)  Table S4. SVM Classifier-Specific Gene Lists, Related to Figure 1

Genes (101): ELOVL5, ANXA5, SKAP1, SORD, ANKRD36, RDX, OST4, MGLL, RBM23, RFC1, EZH2, SOS1, SPINT2, NAMPT, NPRL3, TM4SF1, VIM, IQGAP1, TEX9, SMC1A, PLAC8, ZMYND12, CD84, TRNT1, SSR4, GGTA1, RASA3, RMC1, CARD16, LAMB2, VCF2, PIN4, HBG2, TUBB6, UBL5, LGALS2, TPX2, HBQ1, S100A9, RCBTB2, UPF2, SENP2, AOAH, TNFSF13B, DDX60, UBR2, ARLN, UBN1, SNW1, UGP2, TMEM70, PRDX2, CNOT6L, YWHAE, ZNF106, PGM2L1, CXCL5, EIF2B2, LONRF1, PARK7, SEPTIN7, TIPRL, PF4, MEA1, NABP1, SORBS2, GRB14, IFT81, CMC1, NEK1, PANK2, PRDX5, RNASEH2B, CEP68, CD82, FERMT3, MCEMP1, PPBP, S100A8, IGFBP2, CRYL1, SAT1, CA2, NAPG, SNCA, CA1, SF3A3, CSF3R, PRKAB2, S100A12, CDA, MFN2, EMC3, ENKUR, CLU, MIER1, TVP23B, TBC1D22A, LY6G6F, TFPI, BSG
Column: mmc5.xlsx-Table_S4-Unnamed_7
Caption: ANOVA testing for differences (as implemented in the R-package edgeR), yielding classifier-specific gene lists (**Table S4**)  Table S4. SVM Classifier-Specific Gene Lists, Related to Figure 1

Genes (100): SNW1, GRB14, RBM23, RDX, MIER1, RASA3, SF3A3, CA1, TPX2, SKAP1, IGFBP2, ANXA5, UGP2, PPBP, AOAH, SORBS2, UPF2, OST4, NEK1, PANK2, FERMT3, NPRL3, GGTA1, CMC1, PRDX2, MFN2, ARLN, SORD, CEP68, IFT81, SNCA, MGLL, S100A12, TFPI, UBL5, PRKAB2, TMEM70, ZMYND12, S100A9, BSG, VCF2, CLU, NAPG, VIM, CXCL5, HBQ1, S100A8, PLAC8, PF4, DDX60, UBN1, TM4SF1, RCBTB2, PIN4, RNASEH2B, HBG2, UBR2, CNOT6L, TEX9, LAMB2, MEA1, TRNT1, MCEMP1, ZNF106, CRYL1, EMC3, LONRF1, TBC1D22A, SSR4, PARK7, ANKRD36, LY6G6F, CARD16, SENP2, CSF3R, NAMPT, NABP1, PGM2L1, EZH2, SMC1A, IQGAP1, SAT1, TNFSF13B, YWHAE, CD84, TIPRL, ENKUR, CD82, PRDX5, ELOVL5, RMC1, SOS1, RFC1, LGALS2, SPINT2, CA2, TVP23B, CDA, EIF2B2, TUBB6
Column: mmc5.xlsx-Table_S4-Unnamed_8
Caption: ANOVA testing for differences (as implemented in the R-package edgeR), yielding classifier-specific gene lists (**Table S4**)  Table S4. SVM Classifier-Specific Gene Lists, Related to Figure 1

Genes (318): PTPN22, CLU, VRK2, PIGN, PANK2, MCM5, TP53BP2, STK38, GCSAML, DNAJB14, ECPAS, HIF1A, KRIT1, PSMD6, WDR33, QPCT, BEND2, SYK, RPL36, GPSM3, CCDC159, PDK2, DMTN, ATOX1, PSMB8, NIBAN1, GBF1, GAB3, MTRF1L, IDI1, DIAPH1, ALAS2, SMDT1, RPS15, AP1B1, DCUN1D4, MCTP2, AGPAT5, RASGRP3, TGFB1I1, WDR41, HBE1, NCOA3, DOCK8, SERPINB9, LIN54, IL1R2, H2BC12, MICU1, DMXL1, AP1S2, HPCAL1, EIF4H, OSBPL8, UNK, PPIF, TRMT1, GBP2, H4C8, SUCO, ANXA3, RMND5A, RSRC1, TMED4, NDUFAF3, RDX, GPX3, ARHGAP17, VWF, VCL, ECE1, ADHFE1, UBA7, SIN3A, NSFL1C, SLC11A1, FABP4, MKNK1, PDCD6IP, GLYATL2, HNRNPA2B1, RABGAP1, EXOC2, LPP, H2BC4, RPL35A, MME, ACCS, XPO6, YME1L1, PRDX2, ERCC6L2, RFC1, TBCB, CDK2AP1, PRKG1, TSHZ2, MACF1, ERBIN, EED, ELF1, KCNMB1, TIMMDC1, RAB31, CEP63, BLVRB, CFDP1, OGDH, LPCAT3, TRAPPC8, SNX5, TBC1D13, ASAP2, AP3S1, TRIM24, AFTPH, MMP1, ADAM10, PTGS1, CD36, ADGRE5, LY86, MGLL, PHGDH, MYL12B, PGS1, RPL39, STAT5B, WIPF1, PSIP1, H2BC15, SEC14L5, LAPTM5, PRTFDC1, EEF2, DNAJC3, LRBA, ABLIM1, VNN2, FRMD4B, PARP4, AGTPBP1, USO1, IL6ST, MCM2, INPP4B, CBR4, SORBS1, METTL22, HNRNPLL, CDC42BPA, PLAAT1, HBB, FLOT1, HAGH, CXCR2, FKBP15, G3BP2, ZSWIM7, GZMB, SENP2, CPQ, SSBP3, MARK3, PITPNM2, ADAM9, TMA7B, STAG2, ITGA2, LOXHD1, FAR1, KCTD10, RBPMS2, CHCHD3, NLRC5, DHX38, EGF, MAN1A1, NPTN, BLZF1, HSD17B12, OR2B6, AGO1, GPI, NABP1, ELF2, IPO11, RAB8B, ANAPC5, CYBC1, CSF3R, ASAH1, FBXW7, USP10, EFHC2, ULK4, LAMB2, TMEM91, FIP1L1, NDUFA6, DPYD, CPNE5, CHD9, CEP57L1, BZW1, HEMGN, CDC16, HIPK3, ALDH9A1, CMBL, PCMT1, KCTD20, RNF13, PCTP, FSTL1, LPIN2, ANK1, ZNG1A, WRN, G6PC3, ACOT8, CUEDC2, MYL9, ESD, ZNF185, MSN, AQP9, CKAP5, PBX1, CAMP, PPIG, SERPING1, NEMF, HSBP1, ROMO1, SYNE1, NEDD4, PHF21A, FCGR3B, OXR1, NEK7, NUCB1, HDAC9, TLE4, MAN2B1, GMPS, SRGN, MBNL1, STOML2, ATG4A, RPL36AL, STARD3, ZDHHC2, GSTM3, LAMP2, PDGFC, CRYM, PLEKHB2, DCTD, SELL, SAT1, RPL41, AKR7A2, PLXDC2, GSR, RBMX, AMPD2, PRPSAP2, MXD1, UPF3A, DNAH2, USP7, DEFA3, WAPL, ACSL5, RYR2, TMBIM6, ARID3B, SYNJ2, BCAP29, STARD3NL, EMD, MAPK6, PTPA, ZYX, ZC3H6, FKBP3, SELP, RIPOR2, TUBA1B, ARMC8, EFCAB13, C6orf62, NAMPT, POMP, MAPRE1, TARS3, ACADVL, PTPRC, ZMAT5, PDZK1IP1, GOLGA2, GSTK1, RAB3IP, MCF2L, PES1, ICE2, SGSM3, SRSF7, ARHGAP15, TNPO1, VPS8, BTBD1, RABGGTA, LCN2, CD37, TBC1D15, SAFB2
Column: mmc5.xlsx-Table_S4-Unnamed_9
Caption: ANOVA testing for differences (as implemented in the R-package edgeR), yielding classifier-specific gene lists (**Table S4**)  Table S4. SVM Classifier-Specific Gene Lists, Related to Figure 1

Genes (319): HNRNPA2B1, NUCB1, GCSAML, DOCK8, TMED4, TUBA1B, ZSWIM7, IL1R2, DMTN, PTPA, PRKG1, PDZK1IP1, EFCAB13, MTRF1L, TRIM24, SUCO, USP7, DIAPH1, GBP2, HPCAL1, RBPMS2, ACADVL, ATG4A, MSN, C6orf62, PRPSAP2, STARD3, NEK7, IL6ST, OR2B6, PANK2, ZNF117, DHX38, VPS8, PRDX2, SAT1, SORBS1, CDC16, PTGS1, NCOA3, STAT5B, GSTK1, RABGAP1, ABLIM1, ERBIN, PES1, AGPAT5, USP10, SERPINB9, PSIP1, CEP63, TRAPPC8, PLXDC2, AP1B1, RAB3IP, NEMF, PARP4, SLC11A1, LCN2, PDGFC, PLEKHB2, H2BC12, DCUN1D4, IPO11, ANK1, OXR1, RABGGTA, RNF115, EGF, IDI1, CD37, LIN54, HSBP1, WAPL, FIP1L1, RAB8B, RPL39, WRN, ACOT8, CFDP1, ZNG1A, DCTD, MKNK1, MCTP2, AKR7A2, ERCC6L2, BTBD1, VWF, KCTD10, RYR2, UBA7, SMDT1, NABP1, NSFL1C, LPCAT3, NAMPT, SYNE1, LAPTM5, UPF3A, H2BC15, ARHGAP15, PHGDH, MAPRE1, AMPD2, PITPNM2, PIGN, OSBPL8, AQP9, MYL12B, PBX1, PDK2, G6PC3, CHCHD3, RPL36AL, LRBA, MMP1, PLAAT1, LPP, MACF1, NIBAN1, EEF2, SYNJ2, PHF21A, BZW1, RPL41, DEFA3, HIPK3, LAMB2, YME1L1, RBMX, ANXA3, ALDH9A1, METTL22, HEMGN, ADAM9, SYK, RMND5A, ACSL5, SGSM3, RFC1, PTPRC, GAB3, LOXHD1, FRMD4B, BCAP29, ITGA2, CPNE5, PCTP, ZC3H6, WDR41, STAG2, RDX, MCF2L, GOLGA2, ANAPC5, DMXL1, ULK4, ROMO1, PSMB8, TGFB1I1, CUEDC2, FKBP15, HBB, RPL36, ADHFE1, SRSF7, TMBIM6, SEC14L5, AGO1, MYL9, ARMC8, SERPING1, MCM5, TBCB, CPQ, MAN1A1, ZDHHC2, MAPK6, LY86, NPTN, VRK2, NLRC5, PDCD6IP, EXOC2, PSMD6, G3BP2, RNF13, MARK3, SENP2, UNK, HIF1A, FKBP3, FABP4, LPIN2, TLE4, SNX5, SIN3A, CDC42BPA, GZMB, ASAP2, LAMP2, PPIG, CAMP, AFTPH, HAGH, MXD1, DPYD, VCL, CCDC159, TBC1D15, EIF4H, SAFB2, USO1, CXCR2, PCMT1, VNN2, RAB31, BEND2, BLZF1, ESD, CD36, RPS15, FLOT1, MME, TMEM91, STARD3NL, WIPF1, ARID3B, HNRNPLL, MCM2, CDK2AP1, GPI, GPSM3, FSTL1, ECE1, FBXW7, KCTD20, H2BC9, DNAJC3, ACCS, OGDH, AP1S2, NDUFA6, DNAH2, HSD17B12, AP3S1, ZYX, BLVRB, CEP57L1, TNPO1, INPP4B, GSR, PTPN22, MGLL, TARS3, ADAM10, SELL, GBF1, H4C8, EED, HBE1, TBC1D13, ZMAT5, WDR33, CSF3R, ZNF185, STK38, RASGRP3, STOML2, XPO6, SRGN, ATOX1, SSBP3, TRMT1, GSTM3, TSHZ2, GLYATL2, RSRC1, SELP, TIMMDC1, RPL35A, ASAH1, RIPOR2, CKAP5, CLU, FCGR3B, EFHC2, ELF2, PPIF, EMD, CMBL, NEDD4, MBNL1, GMPS, TP53BP2, ARHGAP17, PGS1, QPCT, ALAS2, CBR4, CYBC1, HFE, CRYM, NDUFAF3, HDAC9, PRTFDC1, KRIT1, FAR1, DNAJB14, AGTPBP1, KCNMB1, POMP, CHD9, ECPAS, GPX3, ICE2, MICU1, MAN2B1, ELF1
Column: mmc5.xlsx-Table_S4-Unnamed_10
Caption: ANOVA testing for differences (as implemented in the R-package edgeR), yielding classifier-specific gene lists (**Table S4**)  Table S4. SVM Classifier-Specific Gene Lists, Related to Figure 1

Genes (395): ASRGL1, FCHO2, NT5C3A, TPP1, CASP2, APOBEC3A, ZNF655, NBR1, TM7SF3, LARP4, HBD, TNFSF13B, MSN, TPM2, CDC40, BLTP3B, SMIM5, SDC4, TBL1XR1, MGAT4B, SLC25A5, PTEN, ADCY3, CLCN7, BPI, S100A9, HDGFL2, NMD3, AP1S2, HACL1, PRDX2, TLK1, PTK2B, VRK2, CTBS, NID2, NBAS, SPTAN1, ATP11B, SNAP29, PDGFC, ZNF280D, MTF2, EXOC6, ABCF1, PROS1, TTC17, ZMIZ2, CEP350, PPIL4, ANKRD12, ASXL3, F13A1, RHOBTB1, TMEM165, NDUFA10, NPTN, RAB21, XYLT2, MXI1, NCOA7, BRIX1, YPEL2, PIGK, FLACC1, TPM1, NOP10, TMX1, NT5DC1, NFIB, ATXN7L3, STAU2, ALDOC, APLF, FECH, TASOR2, ZC3H11A, NIN, MTRR, ORAI2, MIER1, SERINC3, IPO7, GANC, SPOCD1, EIF4E, BRWD3, SLC27A4, FYRD1, TRA2A, NEDD4, UBAP2, ENSA, CCDC175, VCP, ARHGEF6, CMIP, SOD1, HBS1L, UHRF2, CPEB2, AP1G1, PRMT3, YBX3, ZNF778, UBE2H, POLDIP3, KIF2A, CNOT6L, HDAC6, C1orf87, ALAS2, SEPTIN6, RTN3, RBMXL1, PADI4, SREK1IP1, TDP2, CSDE1, STK4, TSC22D4, CHST8, MAN1A2, SRSF6, GTPBP2, ARHGAP32, UCP2, SCYL2, FGFR1OP2, FRMD3, GLRX, SPDYC, KMT2A, MYCBP2, LIN54, PTCD3, PRKG1, HNRNPAB, XIRP2, STYX, NSD1, RIOK3, MTDH, ANKIB1, NENF, HSBP1, CST7, ATP2C1, OSTM1, NRDC, PARVB, OSBPL8, CYRIA, CLCN3, UTRN, CEP104, BAZ1B, TRIM40, AHCTF1, KIAA0513, PITPNA, TTLL7, WBP4, RRM1, REX1BD, ARID2, LTF, LARP1, RBM38, ARFGEF2, PIK3CG, UBXN11, HLA-F, PSEN1, SLTM, LCN2, PRKAR1A, PYGB, PNRC2, RGS9, ZWILCH, LY6E, PTPN4, SLC3A2, GAK, TOP2B, EFTUD2, PPBP, DNM3, ATP5MK, KPNA5, PSMC5, BROX, CMPK1, CCDC47, HNRNPDL, GLYR1, SLK, RTN4, PFKM, ACP2, STIM2, PPP4R1, RNF14, CAPZA1, ASPH, MNDA, H4C8, CD22, ATP5MJ, PLOD1, NEK7, MIS18BP1, SAE1, SRC, FURIN, MAPRE1, STRN3, YAF2, MSRB1, BAZ2B, LGALSL, MED15, YME1L1, WFDC1, XPO1, KATNA1, EAF2, GATA2, SEPTIN9, FBXO11, PSD3, ZMYM2, MAP1A, TERF2, PAM, PHIP, ATP1A1, ACD, ATAD2, STXBP3, WIPI2, TBC1D10C, CA1, ZBTB35, RAB6A, CREBRF, MTMR2, ATM, SEL1L3, RAB11FIP3, EMC2, STT3B, NIPBL, MTCH1, UBE2K, WASF3, CDC50A, SIK3, FAM133B, LBR, COPS3, KIN, ANXA3, GPBP1, SLC18A2, PLXDC2, UBAP2L, PCMTD1, TIMM8B, PPP6R3, SMCHD1, PITPNC1, R3HDM4, RAD23B, PTPRJ, FTH1, SEPTIN2, SELENOW, PHYKPL, GRTP1, PSMD8, USP10, IQGAP2, RBM18, SLC40A1, UBXN4, PHKB, PGM2L1, NIPAL3, MAPK1, NDUFS6, RPL4, ACSM3, SMARCC1, FKBP5, UBE2Q2, TC2N, FAH, FSTL1, SLMAP, DCTN1, INPP5D, ANKRD17, ZMPSTE24, TFPI, KPNA1, ARL8B, ARHGAP4, MAP3K7CL, TRAK2, RTF2, IFNAR1, CDA, S100A8, EFHC1, EIF2S3, SEPTIN11, APP, IL17RA, LCORL, H2BC4, SCFD1, MED12L, LRPPRC, UBAP1, IFI6, BNIP2, CCDC88C, DEFA3, AUP1, TMEM45A, APAF1, PSMG2, FYTTD1, USF2, SYK, MPHOSPH9, SLFN14, ZFAND5, CCNG1, EIF5B, ATP13A4, BRWD1, CBR1, CDH6, HBB, DGKG, GBP4, GRK4, ZFR, WTAP, PVALB, EIF5, PHACTR2, NUDT4, UBP1, VAPB, CHFR, HGS, KDM1A, FOXP1, PLAC8, CDC42BPB, USP12, DICER1, RPAP3, GLYATL2, C6orf62, PICALM, DHCR7, SENP6, STK38, SRPK1, ADSS2, CDYL, HDIP1, UROD, IFT88, CASC3, ARL15, ADAM9, IRAK3, RBM42, SETD2, IFITM3, INTS8, MITD1, ARRDC3, TRPM7, MMRN1, ERGIC2, AQR, MAPKAPK2, MS4A1
Column: mmc5.xlsx-Table_S4-Unnamed_11
Caption: ANOVA testing for differences (as implemented in the R-package edgeR), yielding classifier-specific gene lists (**Table S4**)  Table S4. SVM Classifier-Specific Gene Lists, Related to Figure 1

Genes (393): PSMD8, PSMG2, C6orf62, NOP10, ORAI2, STYX, RAB6A, EIF4E, FSTL1, CLCN3, SPDYC, TC2N, TPM1, EAF2, KPNA5, PTEN, ZMPSTE24, WFDC1, IFT88, BAZ2B, EIF5B, IL17RA, RIOK3, ATP13A4, APP, CMIP, RAB21, BPI, TMEM45A, INPP5D, ZFR, GPBP1, SRPK1, PLAC8, TLK1, DEFA3, ATP5MJ, XYLT2, ANKRD12, LY6E, SCYL2, HACL1, TRA2A, LGALSL, GLYATL2, STRN3, TTLL7, MSRB1, ATP11B, PFKM, LARP4, CYRIA, PRMT3, KDM1A, AHCTF1, TPM2, R3HDM4, PICALM, HSBP1, UTRN, ATP2C1, BRWD3, PTPN4, CD22, F13A1, FTH1, SRSF6, NMD3, MXI1, RAB11FIP3, RRM1, HLA-F, MAPKAPK2, VCP, ABCF1, KPNA1, FLACC1, LCN2, CPEB2, PHACTR2, RTF2, HGS, RGS9, FAM133B, H2BC9, ANKIB1, ERGIC2, MS4A1, TTC17, PPP4R1, TFPI, SOD1, SETD2, CDA, TASOR2, APLF, SELENOW, CA1, PARVB, BRWD1, ALAS2, NFIB, XPO1, VAPB, ARFGEF2, SLTM, PHKB, KMT2A, DICER1, RPL4, EIF2S3, S100A8, ASRGL1, SEL1L3, CASP2, FRMD3, CCDC88C, NBR1, MTRR, MAPK1, WTAP, FECH, TBL1XR1, NRDC, EIF5, PTK2B, MYCBP2, S100A9, AQR, KATNA1, MED15, LCORL, CCNG1, ASPH, NIPBL, TRIM40, SPTAN1, PVALB, CDC50A, MAPRE1, GATA2, ARID2, ADAM9, BROX, USP10, AUP1, SAE1, CDC40, ZFAND5, PRDX2, FGFR1OP2, SCNM1, DHCR7, ARL15, MGAT4B, TRPM7, ARHGAP4, RTN4, UHRF2, IQGAP2, LRPPRC, HNRNPDL, CMPK1, CSDE1, C1orf87, MSN, STXBP3, FCHO2, ZNF280D, SLFN14, SLMAP, CDYL, TIMM8B, SERINC3, HNRNPAB, CDC42BPB, UBP1, CCDC47, ZNF655, PPIL4, NEK7, ANXA3, RBMXL1, RTN3, FBXO11, LARP1, DNM3, YAF2, PSEN1, ATAD2, UBE2K, BAZ1B, FKBP5, PAM, USF2, ZBTB35, ATP5MK, NSD1, RHOBTB1, PCMTD1, HBD, UBAP2L, CST7, GBP4, ATM, ADCY3, SNAP29, SRC, SPOCD1, ZMYM2, HBS1L, TDP2, LTF, UBAP1, PTPRJ, ZMIZ2, FYRD1, CAPZA1, ACD, HBB, PSMC5, SMIM5, PROS1, SMARCC1, HDAC6, MIER1, FYTTD1, SMCHD1, EXOC6, PTCD3, AP1S2, PYGB, PGM2L1, KIF2A, DCTN1, AP1G1, TSC22D4, TPP1, RBM42, UBXN4, IFITM3, WIPI2, NENF, CCDC175, TERF2, NDUFS6, DGKG, ATP1A1, ARHGEF6, IPO7, ARRDC3, UBAP2, LBR, MTCH1, CASC3, SDC4, SCFD1, UROD, PHYKPL, CTBS, PPBP, H4C8, RBM18, CEP350, HDIP1, ACP2, ZNF117, PRKG1, MNDA, TRAK2, CREBRF, BNIP2, IFNAR1, INTS8, EFTUD2, NIN, RAD23B, NEDD4, BRIX1, ATXN7L3, APAF1, UBXN11, VRK2, WASF3, PPP6R3, GRK4, STIM2, PHIP, GLYR1, NIPAL3, PIGK, STAU2, RBM38, MMRN1, MITD1, PDGFC, CLCN7, SLC40A1, ASXL3, ADSS2, UCP2, ZWILCH, MAN1A2, MAP1A, EMC2, SLK, GLRX, MTMR2, PITPNC1, CBR1, CEP104, NT5C3A, NPTN, CHST8, MED12L, XIRP2, FAH, KIN, TMEM165, ANKRD17, NBAS, PLXDC2, YME1L1, REX1BD, TOP2B, GAK, CNOT6L, SLC3A2, EFHC1, PSD3, PLOD1, ACSM3, YPEL2, ALDOC, POLDIP3, MAP3K7CL, CHFR, STK38, YBX3, SLC18A2, COPS3, NCOA7, APOBEC3A, SLC27A4, PNRC2, TBC1D10C, PIK3CG, NT5DC1, USP12, NUDT4, MPHOSPH9, TM7SF3, UBE2H, CDH6, SLC25A5, TMX1, FOXP1, PITPNA, ZC3H11A, UBE2Q2, STK4, MTDH, ARL8B, ARHGAP32, MIS18BP1, IFI6, RPAP3, SREK1IP1, GTPBP2, MYO19, TNFSF13B, PADI4, SYK, OSBPL8, BLTP3B, GANC, FURIN, SENP6, IRAK3, LIN54, SIK3, NID2, KIAA0513, STT3B, GRTP1, ENSA, MTF2, WBP4, PRKAR1A, NDUFA10, RNF14, ZNF778, OSTM1
Column: mmc5.xlsx-Table_S4-Unnamed_12
Caption: ANOVA testing for differences (as implemented in the R-package edgeR), yielding classifier-specific gene lists (**Table S4**)  Table S4. SVM Classifier-Specific Gene Lists, Related to Figure 1

Genes (691): UBXN11, HIF1A, TTC17, ST3GAL1, PTMA, ACSM3, CLPTM1L, PNRC2, H2BC4, HSDL2, PRKG1, SCCPDH, ASXL3, NT5C3A, CYBB, OS9, DERA, TBC1D22A, BZW1, PDCD6IP, NOMO1, CTBS, PSMG2, VPS39, CGGBP1, PTBP3, GSTK1, FTH1, DDX5, MKNK1, SMIM30, LSM5, ATPAF1, SART3, S100A11, IPO7, MAP4K4, UBL5, METAP2, CARS1, CHLSN, CEP128, MED16, VAPB, SMARCAD1, TMEM70, TMEM45A, LBR, SIDT1, UGP2, KIF5B, UBN1, CHMP2A, IL7R, GNLY, CHP1, SDC4, SNU13, YY1AP1, HBD, MTF2, SQOR, GOLT1B, NDUFA1, NEDD1, HAGH, ARMCX6, GPX3, KIF2A, SEPTIN11, LCN2, RILP, PADI4, H2BC12, USP22, TIMM8B, MED12L, LST1, ANKRD44, USP4, S100A12, SYK, WASHC4, STRIP2, ELOVL5, PLAAT1, NCOA7, EXOSC8, PLBD1, MSRB3, RBMXL1, SAMSN1, S100A9, STAG1, APAF1, RIMOC1, ANP32B, CCSER2, NIPAL3, PUM1, ZNF326, STARD7, BIRC2, ARL8B, RPS6KA1, ZMYM2, TRAPPC8, OR2B6, FAM177A1, UBAP1, H3-3A, UTRN, COMMD7, FAU, ASRGL1, CD109, RGS2, QPCT, SLMAP, SLTM, PIP4K2A, EVL, UBP1, ENSA, G3BP2, PLOD1, SKAP2, BPI, DEDD, MCUR1, NUDT4, KIAA0513, PBXIP1, YWHAB, TRAPPC3L, TRAPPC1, BTN3A1, CLEC12A, MPV17, H2AC6, TLK1, FKBP5, PPP1CB, CEP63, CCAR1, NMNAT3, NT5DC1, SHKBP1, DDX27, ING4, COPS3, ARHGAP9, FYRD1, PARP4, MIER1, TAOK1, STYX, MAP4K2, ANK3, BOD1L1, CAMTA1, CIAPIN1, APLP2, CST3, ZNF664, ASPH, ZNF778, ARHGAP45, OSTM1, NCF2, GSTM2, SORL1, DEFA3, ERGIC2, RBBP6, UBE2Q2, ATP11B, WASF3, DCLRE1A, ENKUR, GZMH, LRRC41, GCA, ABCC3, FAM3A, MTDH, AIDA, MSRB1, IDE, SCAMP2, NINJ1, PTPRJ, EIF4H, SSBP3, STIM2, H2BC15, YME1L1, C9orf78, CDK12, WIPI2, CSDE1, LCOR, MFN2, OFD1, SF1, YPEL2, NTAN1, KIF3C, CTR9, VNN1, MPC1, EIF4G2, LDHB, PHKB, TSHZ2, SNW1, SGTA, FAM81B, AMPD2, FOXN2, CMIP, GHITM, GNA13, KIAA1586, LCORL, ATP2C1, SLAIN2, TNFSF13B, NUP88, MSANTD3, KATNA1, SMARCC1, STXBP3, KDM3B, RIT1, SUMO1, GRB14, SEPTIN7, SERPINA1, BMP2K, SERF2, RAB21, HAUS6, SCFD1, SCPEP1, NAMPT, ZNG1A, IL16, TRMT1, PIK3R1, TMX4, C1orf50, IGF2BP3, TASOR2, STMP1, FOCAD, LIN54, MPHOSPH9, JAML, PPP6R3, AGO2, NCOA3, HNRNPU, ARID3B, ATAD2B, MFSD6, MCM2, RHOBTB1, MTRR, HBG2, STMN1, CEP44, CDC42BPA, RBX1, DPF2, CAB39, SMAP2, ANKRD36C, SPHK1, FBXW5, TSC22D1, DYNLL1, MAP3K2, CHCHD2, ATP5MK, ZC3HAV1, XPO6, SMIM5, G2E3, ZBTB35, MAN1A2, LCP1, NDUFA10, MAGT1, SLC25A5, SEMA4D, HNRNPLL, PLEKHO1, PHACTR2, FBXW7, TIMM17B, MAPK6, BSG, ARFGEF2, MAP3K7CL, TOR1A, PPP6R1, SEPTIN2, DHX8, TRAM1, GLA, BNIP2, TMEM14B, ATP5MF, ITGB2, SLA, CHD9, TRIM40, MORF4L1, NDUFB6, S100A6, CYTIP, MS4A1, ROCK1, TYROBP, UPF2, PICALM, SORD, SELP, PRKAG1, STAU2, FGFR1OP2, HBQ1, PIK3CD, F13A1, GBE1, PPP2R5C, FAH, PLPP5, MVP, TOP1, MYCBP2, USP15, ANO2, TXNL1, CA1, MGAT4B, AP1G1, GANC, ARHGEF6, PPIL4, ATP9B, ATP5MJ, NFKBIA, NCF1, HK1, EMC2, STARD3NL, PHC3, DDA1, INF2, SULT1A1, TBXA2R, GLRX, NCSTN, HGS, S100A10, RUFY1, ABCF2, PWP1, PIN4, SNX6, PLXDC2, CSF2RA, UBAC1, YAF2, SLC3A2, GNAS, PAK1, RAC2, VMP1, CSF3R, UBE2H, LAT2, NCBP1, PLAUR, MED13, PSMB2, EMC3, TMEM140, STK26, FURIN, PRDX3, CDK17, ETFRF1, POLDIP3, SLC11A1, SERPINB9, FLACC1, CLIP1, RASGRP2, EIF2B2, RYBP, LY6G5C, RDX, PPDPF, VAV3, ZCCHC2, RBM22, CAPZA1, SETD9, ZNF280D, NRDC, DDB2, APLF, ZNF385D, FER, PILRA, VPS35, PCID2, PDGFA, NAE1, DYNLRB1, ANXA11, IREB2, KRR1, CLHC1, WBP4, IBTK, SRSF6, SREK1IP1, AKR7A2, RAB5B, NHERF1, TSPO, TRPM7, UBAP2, WBP2, TCIRG1, OAZ2, CDA, GBP4, DNM3, NFATC1, PARK7, MAN2C1, ARID2, RBM18, WHR1, HADH, TOMM22, IRF1, NUP50, ADCY3, HBS1L, SRC, BDP1, UTP6, H4C8, PAF1, LRRK2, USP10, FKBP8, PRKAR2B, PPCS, R3HDM4, STK38, RIF1, ARCN1, UBR2, PHGDH, VPS8, SLC35E1, NDUFAB1, ARHGAP17, DHCR7, GATA2, TRIP11, PTPRE, SLC25A37, CCND3, GNG11, ALOX5AP, ROCK2, ATP6V1G1, EMP3, XRCC5, NSD1, MYO1F, AHCTF1, ANKRD17, MNDA, VNN2, RIPOR2, PHF11, TSPAN9, H2BC5, FANCA, RNF8, CNBP, USP12, STRN3, UCP2, CR1L, MFAP3L, MSN, TPM2, ZNF438, ANXA3, FIBP, DCAF12, NFAT5, YBX3, UBE4B, BROX, CDKN1A, TBL1XR1, PAFAH1B1, UBE2C, CCDC175, LAMP2, VCF2, GINM1, IGFBP2, CASC3, PDCD5, LEPROT, MXD1, NDUFA6, ING5, MAPKAPK2, DPP8, CMTM2, IL6ST, CDC42BPB, ELOA, CCNG1, OSTF1, RHOBTB3, SPOCD1, DAPP1, PLAC8, C1D, NIBAN1, TUT7, PPIF, FGR, SCYL1, ADRM1, SUCNR1, GPBP1, EFHC1, SRSF11, SMARCE1, HSPA8, ATAD2, APP, PYGB, ALAS2, ACTR10, PCMTD1, PIP4P2, TPR, ABCF1, CYBA, LRPPRC, DGKG, AUP1, AK3, SON, NDUFA3, KPNA1, HLA-F, ABHD2, RP2, DHFR, GDAP2, GRK4, HSPB1, SNAP29, CD36, ISG20, NCF4, ZFAND5, FECH, MCTP2, CMC1, EIF5, YIPF6, LMNA, NMD3, ACTN4, TRNT1, FRMD3, NRGN, BRWD1, CASP3, ATP1A1, TESPA1, PTPN4, REXO5, MYL12B, TRAPPC3, KIN, ATP5PF, CRBN, TDP2, TUBA1A, DDX60, GPATCH2L, ARFRP1, SRA1, CAV2, TRIP10, ADAM9, RPS19BP1, TFPI, AMT, UBE2K, ZCCHC10, ZNF207, VASP, NBR1, AGTRAP, RSF1, AKIP1, SECISBP2, SENP1, FAM133B, FYTTD1, RAC1, PI4KB, RPA1, HACL1, MAPRE1, MMRN1, ACADVL, MORC1, MED13L, L3MBTL1, MTMR12, EAF2, ANKIB1, WDFY1, C6orf62, SEPTIN9, GLIPR2, SERINC3, DHX38, CREBRF, BBS2, IQGAP2, CNPY3, EIF2AK2, PTMS, BRIX1, ELF1, UBE2E3, PAN3, ACSL1, TKT, HDIP1, STAM2, CTNNBL1, HBB, SLC6A6, GPCPD1, TMEM9B, USP9X, MAT2B, POLR2A, NUP93, SPAG7, SELL, IGSF6, RAB6A, PRDX2, VTI1B, CANX, GLUL, RPS6KB1, SENP2, TMEM258, RBM3, NABP1, EPRS1, OST4, BLZF1, KLF6, PROS1, S100A8
Column: mmc5.xlsx-Table_S4-Unnamed_13
Caption: ANOVA testing for differences (as implemented in the R-package edgeR), yielding classifier-specific gene lists (**Table S4**)  Table S4. SVM Classifier-Specific Gene Lists, Related to Figure 1

Paper: PMC4644263 (part 8 of 12)
